Paper: PMC8594146
Source: Rummagene, which extracts columns of genes from supplementary tables. Genes are given as human symbols even where the study used another organism, and not in the table's order.

Column: 12916_2021_2156_MOESM1_ESM.docx-1-ENSG_ID; 12916_2021_2156_MOESM1_ESM.docx-1-Gene_Symbol
Caption: RNA was extracted from the whole blood of patients infected by HIV-**1**  Additional file 1: Table S1. Primers used in this study for qPCR. Table S2. Candidate genes identified by FUMA tool. Table S3. QTL SNPs affect the expression of identified loci. Table S4. Publicly available AIDS GWAS QTLs estimated in current study
Genes (65): ANO9, AP2A2, B4GALNT4, BET1L, CD151, CDHR5, CEND1, CHID1, CHMP4C, CIMAP1A, CRACR2B, DEAF1, DRD4, EPS8L2, FABP12, FABP4, FABP5, FABP9, GATD1, HEY1, HRAS, IFITM1, IFITM2, IFITM3, IFITM5, IMPA1, IRF7, LMNTD2, LRRC56, MRPS28, MUC2, MUC5AC, MUC6, NLRP6, PAG1, PGGHG, PHRF1, PIDD1, PKP3, PMP2, PNPLA2, POLR2L, PSMD13, PTDSS2, RASSF7, RIC8A, RNASEH1, RNH1, RPLP2, SCGB1C1, SCT, SIGIRR, SIRT3, SLC10A5, SLC25A22, SNX16, STMN2, TALDO1, TMEM80, TPD52, TSPAN4, ZBTB10, ZC2HC1A, ZFAND1, ZNF704
